Paper: PMC12292755
Gene lists read by software from the paper's tables and supplementary files (Rummagene). Names were converted to human gene symbols, whatever the organism studied; row order is not kept.

Column: biomolecules-15-01025.nxml-Table_2-Gene
Genes (8): AGT, COL11A2, FBN1, FN1, FOS, HOXC10, SCD, SLC27A6
